Paper: PMC9553210 (part 1 of 6)
Source: Rummagene, which extracts columns of genes from supplementary tables. Genes are given as human symbols even where the study used another organism, and not in the table's order.

Column: elife-76781-supp2.xlsx-cluster_D0_1-Unnamed_0
Caption: Next, we compared the gene expression profile (**Supplementary file 2**)  Differentially expressed genes in clusters identified in time series analysis.Related to Figure 4 and Figure 4—figure supplement 1
Genes (550): PTBP1, ZIC2, EPHX3, FKBP4, TRIM28, IFITM1, LIN28B, NOP58, MRPL57, SERP1, RAB3B, TMEM64, STC2, KHSRP, AUTS2, SINHCAF, GJA1, RPL41, RCC2, FEZF1, SS18L2, PABPC1, MSH6, SEMA6A, LARGE2, SUMO2, NAA15, BEND4, RNF44, CENPH, TRMT112, STRBP, PRKX, NLGN4X, SLC2A3, MICB, MT-ND4L, DAZAP1, JARID2, HNRNPD, OSBPL1A, PKDCC, ABHD17B, SLC38A1, SLC6A8, PAICS, SLC29A1, RAB25, LITAF, NAV2, TP53, ZMYND8, ACIN1, BASP1, FRAT2, CCT5, POU2F1, NLGN2, MCCC2, PALM3, DNMT1, U2AF1, MYO10, AKAP1, FAM222B, VGLL3, AEBP2, TPI1, TMSB4X, MED14, ZNF738, CARM1, HSPE1, CNOT9, PARP1, UBE2G1, FAM124A, MTF2, PRR14L, SLC7A8, L1TD1, C1GALT1, APBB2, DHFR, TUBB2B, NECTIN1, ASS1, H1-0, CBS, STIP1, IDO1, RPL15, CELSR2, EIF3B, RBPJ, ADISSP, TUBA1C, PPT1, PLK1, VASH2, ADA2, CLDN7, ARL2, DNMT3B, RPS20, LPCAT1, DIAPH2, ARFGEF3, NUS1, DHX33, TALDO1, HNRNPAB, SRSF7, EI24, EEF2, CDYL, RPS5, TUNAR, ILF3, SV2A, ZNF532, HMGB3, PYCARD, SET, GPM6B, NLN, UTF1, TOX3, PITPNC1, FBXL16, ARRB2, IRX1, TOMM20, CENPF, PCLAF, MT-ATP6, RPS27A, CASP10, BTBD2, SLC35F2, NUCLEOLIN, ZNF217, ITPR3, TMEM158, AMD1, HIP1, IMP3, MYCN, CLU, KIT, KIF20B, ADGRL2, XRCC5, RPS15, PRDM7, PHC1, DKC1, LARP1, DEK, CSE1L, LRRN1, GLUL, BUB1, SLC16A1, DPYSL2, TET1, FGF2, RPS16, EIF4B, CTBP2, BANF1, CBX5, U2AF2, ARG2, LTA4H, HNRNPUL1, PPIA, GGCT, MT-ND2, FGFBP3, NOLC1, CLDN3, RGMA, PMF1, OCLN, RAP1GAP2, STMN3, RPS13, TARS1, ATCAY, HPDL, IDH1, RTN3, GFPT1, ABRACL, PPP2R2B, AIF1L, DHTKD1, ZWILCH, PPM1B, MTA3, CD9, BRWD3, ACVR2B, SCGB3A2, NCAPG2, BCAT1, INA, HSPD1, ITGA6, IGFBP2, ZBTB44, PWWP2A, DCLK1, SMARCA5, PSAT1, ADSS2, ZFP36L2, LARS1, LMO1, IGF2BP3, GULP1, PLS3, HCFC1, RRAS2, TMX1, NIPSNAP1, SFRP1, ENO1, IFI30, UBAP2L, DARS1, DSCC1, PELP1, SLC39A1, CDK2AP1, ADGRL1, SLC7A1, SLC38A2, NLRP2, HELLS, SPINT2, GNL3, MT-ATP8, POU3F1, VRTN, SNRPD1, RIF1, LRPPRC, NUCKS1, TRIM24, FGFR1, DUT, CSNK1E, FZD7, SERBP1, SRSF2, HNRNPM, ALCAM, RARRES2, AASS, GIGYF1, CCND1, CDH1, MYO1E, SF3B4, TTLL12, CXADR, MARCKSL1, TCF7L2, INSR, MAL2, SOX11, PTPRZ1, FEZ1, UNG, KCNQ2, MT-ND5, TAOK1, ENOPH1, TACC3, SORL1, THY1, PBX1, WDFY1, SRSF3, MAD2L2, SPINDOC, PPAT, YBX2, ADGRV1, SLC2A1, SEMA4D, EPCAM, CHEK1, CPZ, PFN1, IGF2BP1, DMKN, DESI2, F11R, SOX21, SCNN1A, GFPT2, SERF2, UGP2, YWHAE, ZSCAN10, TTYH1, CALM1, BCL11A, KIF5C, PRELP, PDPN, ITPK1, CCNG1, CCNB2, CBX2, VAT1L, FGD4, GRB10, SLC44A1, MTHFD1, PRKDC, LINGO1, PHB1, NACC1, IQGAP1, STEAP2, SMARCC1, TENT5B, HSP90AB1, TRIM71, TJP2, NASP, FOXN3, ZIC5, TUBB3, HPRT1, MAP7, CTSC, ZNF322, ROR1, DPYSL3, SALL4, MT-CO3, NUFIP2, ENO2, SEL1L3, ALG3, MFGE8, FCHO1, AGPAT5, CAD, ALPL, SEPHS1, DDR1, RPS27, KRAS, GSPT2, IMPA2, SYT3, BUB3, SLC25A39, KIF1A, ZIC3, NUP205, RPS25, POU5F1, GET3, CKB, RPL13A, GPC4, RARG, RPL12, HLA-B, STOM, RBM27, CHRAC1, ZNF770, SLC7A3, MCM2, GNPTAB, IPO7, MTHFD2, MT-CO2, SNRPB, SLC39A10, PRODH, PTMA, FOXO1, SACS, SLC1A5, PROSER1, SERPINB9, MT-ND4, RPS6, COX7C, NPM1, GRIK5, DPPA4, PCDH18, TRIM22, DDIT4, SYNCRIP, TNRC6A, APOE, AKIRIN1, CHML, FNDC10, EHMT2, EIF1AX, API5, SFRP2, IARS1, FASN, RBFOX3, DDX21, MCM3, KMT2A, HMGA1, FZD5, SYT6, PDCD2L, TRIM37, CD24, ARF3, GPRC5B, SRM, RMI2, PIM2, DBNDD1, RANBP1, SEPTIN3, HNRNPF, RPRD1A, FKBP1A, HERC5, LUZP2, GBP4, JADE1, CRABP2, SBK1, FZD3, RND2, PMEL, BUB1B, PTBP3, MCM7, SRRM1, AZIN1, CEBPZ, SIRT1, RABGAP1L, TGIF1, ADAR, SALL2, DRD4, PHGDH, CRABP1, UCHL1, SOX13, PSIP1, SOX2, SIX3, IMPDH2, PLP1, TK1, SH3BP4, CKS1B, RPL18A, TRIM2, HHLA2, JPH4, TRIAP1, PLEKHB1, WDHD1, CLDN6, IRX2, PODXL, SESN3, UTP4, WNK3, GNAI2, TCEA1, CNTNAP2, TUBB, GPC3, LYPLA1, PTPN4, GABRB3, USP9X, ATP13A2, TCF7L1, MYBL2, LSM12, ACOT7, USP44, BNIP3, AURKB, STRN4, TERF1, TCF3, CKS2, PIH1D1, IGSF8, SPINT1, HLA-C, FBXO2, SHFL, HDGF, HSPA9, PLAAT3, CD2AP, CNMD, ID1, PPP1CC, TSPAN33, QSER1, CRMP1, NT5DC2, TRIP10, PMAIP1, OLFM1, MCM5, TXLNG, ATIC, MCM4, RFWD3, RPL14, CYP2S1, LIN28A, C1orf21, ESRP1, PTAR1, PDLIM1, USO1, BPTF, DBI, GPR176, OTX2, AEN, FBL, AP1M2, POLR3G, NOTCH3, LSM14A, SMPDL3B, IPO5, VAT1

Column: elife-76781-supp2.xlsx-cluster_D0_2-Unnamed_0
Genes (544): RAP1GAP2, RPS5, ALG3, PPM1B, GSPT1, IQGAP1, ASNS, SERP1, MAD2L2, CDC123, PFN1, SLC7A8, MTHFD1, CAPZB, HLA-B, QSER1, LRPPRC, METTL8, CSE1L, ADGRL1, LIN28B, MRPL57, NUP205, MT-ATP8, IPO7, ARG2, SS18L2, FLT1, PIH1D1, TUBB, JARID2, PPIA, NUCLEOLIN, JPT1, ZWILCH, TSLIG3A, UTP20, ITPR2, ATF4, GPR176, AIF1L, G6PC3, GPM6B, DHX33, NLGN4X, PRPS2, CCND1, SLIRP, CYB5A, SYNCRIP, PSIP1, NANOG, ZNF217, LSM12, AKIRIN1, CLDN7, TMEM158, PPT1, ATIC, MCM5, SCGB3A2, POLR3G, GABRB3, SMARCC1, AZIN1, MCM3, RPL22L1, H2AZ1, GPRC5B, GNL3, RTN3, SYT1, PRDM7, NLN, ITPK1, MT1F, ARRB2, PHB2, BEND4, CKS2, MED14, NAP1L3, AK4, DBNDD1, SNRPF, C1QBP, RIF1, SPATS2L, CORO2A, CAD, GAL, NCKAP1, NPM3, HSPH1, CD9, CDH1, C1GALT1, CACYBP, LDB2, ADCY2, RRAS2, SFRP1, ZIC5, NCAPG2, HEATR1, FZD3, NLRP2, GLDC, MT1X, SRRM1, HNRNPAB, MCM2, KRAS, EIF5A, MCM7, HPRT1, THY1, LARGE2, VSNL1, SALL4, TENT5B, SLC25A39, MT-CYB, MT-ND3, EIF1AX, CTSC, PAICS, PEBP1, PTBP3, PNP, TXLNG, TOMM40, RAB25, CEBPZ, FAM124A, MAP7, OLFM1, HSD17B4, MRPS34, MID1IP1, SOX2, RNF213, MT-ND4L, EHMT2, DIAPH2, ZIC2, USP10, CBR1, TRA2B, FBL, TRIM28, SLC44A1, USP9X, MT-ATP6, TRIAP1, ADM, TRIM71, JPH4, STC2, SEPHS1, CD2AP, TK1, PMAIP1, SIGMAR1, AURKB, GRB10, GBP4, TJP2, SMPDL3B, TRIM22, ITGA6, SYT6, F11R, CKB, MT-ND2, PODXL, FGFR1, UBE2K, PITPNC1, NELL2, RALA, CRMP1, CCDC86, UCHL1, U2AF1, DDX21, DNMT1, PHGDH, TTC9, CHGA, ARFGEF1, SET, MT-ND4, FAM222B, SKIL, CASP10, EPB41L2, WFDC2, ERBB2, NME1, ETV4, CTBP2, IFITM1, SRM, AGPAT5, RNF44, SLC1A5, ZC3HAV1, CDC25A, RFWD3, GNPTAB, GPR160, CCNG1, RBFOX3, ANOS1, SNU13, VASH2, MSH2, JADE1, LAD1, PPAT, PSMD11, RANBP1, HTR7, BCAT1, CBS, PPP2R2B, SCG3, ATXN7L1, NQO2, MT1G, FAM162A, CD24, GNG4, KIF1A, STC1, MTHFD2, FAM169A, PDCD2L, MYCN, ARFGEF3, EPCAM, EPRS1, ZNF770, MT-CO2, TARS1, RBM47, RFLNB, RPL18A, UNG, MKI67, USP44, DARS1, RIPOR2, HMGA1, HSPA8, PSME3, HNRNPD, SLC7A1, PHB1, FRAT2, PTPRZ1, PSMA5, SPINT1, PPP1CC, IDH1, RPL14, EIF4G1, HELLS, IGFBP2, SLC38A1, RARG, KDR, SALL2, IQGAP2, PTMA, ABRACL, DHRS11, SPINT2, TACC3, AP1M2, PRKDC, NUDT15, LINGO1, KIF20B, TUBB2B, POU5F1, UBR5, GET3, CRACR2B, GGCT, AGO2, DLGAP5, DMKN, MRPL34, PARP1, LIPA, UTP4, PTGES3, SLC7A3, MCM4, NFE2L3, DUT, SEMA6A, RARRES2, ADD2, FKBP1A, SPRY4, SLC2A1, EI24, MDN1, EPHX3, CRABP1, TUBB3, ERBB3, PMF1, EEF1E1, HNRNPC, NPM1, PCNA, CCT5, TCEA1, ADISSP, SLC29A1, FCHO1, TSPAN33, HHLA2, ASS1, PTAR1, PRKCI, LARP1, TCOF1, CLU, DNAL1, SERBP1, NECTIN1, VRTN, DPPA4, ABHD17B, ZBTB44, RRM2B, CLDN3, HDGF, UCK2, NUFIP2, TRMT112, SRSF7, CHML, ADAR, FNDC10, RAB3B, HK1, CLDN10, OSBPL10, PLAAT3, LRRN1, TUNAR, SBK1, CDK2AP1, IMP3, MT-CO3, SLC3A2, BUB3, IMPA2, HCFC1, PYCARD, CHRAC1, ABCE1, GPC4, EIF4B, PIM2, MT-ND5, KAT7, PGM2L1, B3GNT7, PRKX, STIP1, DAZAP1, PRELP, KLHL7, HDAC2, TGIF1, TPM3, RMI1, RND2, FGF2, EPHX1, RMI2, OAT, RAN, TFRC, VDAC1, MFGE8, STMN3, FOXN3, FOXO1, SRSF3, PROSER1, SCNN1A, PDPN, TOP1, CSTB, AASS, HSPA4, ZSCAN10, CXADR, YWHAH, AKAP1, SYT3, SEPTIN3, CHEK1, GART, IGFBP4, MOB3B, STRBP, NUS1, SLC2A3, SLC39A10, WDHD1, NOP56, LDHA, ALPL, SLC4A7, HMGB3, PHC1, AMD1, CHAC1, IARS1, WDFY1, ILF2, SOX3, PSAT1, USO1, RPL13A, IGSF8, EIF2AK2, FGFBP3, GULP1, LPCAT1, RABGAP1L, CNN2, IMPDH2, LTA4H, TET1, GJA1, TCF7L2, RBPJ, INA, DKC1, ENO1, LCK, SNRPG, SORL1, ENO2, ARPP19, ETF1, DESI2, TKT, XRCC5, ATP1B3, BUB1B, CYP2S1, PIPOX, ARF3, UBE2G1, PDLIM1, NAA15, RCC2, SINHCAF, FBXL16, DPYSL2, SNRPD1, SERPINB9, SFRP2, RPUSD3, ZNF322, PTPN12, SERINC5, CNMD, TTLL12, DNAJB6, ILF3, GFPT2, NASP, PHLPP1, CDCA7L, MRPL3, HSPA9, UGP2, EIF3B, IGF2BP3, LIN28A, APRT, ITGB5, CCNB2, DNAAF4, CKS1B, LYAR, CLDN6, TMX1, SMC6, TNRC6A, FKBP4, SNRPB, FASN, HLA-C, TP53, HSP90AB1, PABPC1, KHSRP, CRIPTO, HSD11B2, TERF1, ENOPH1, MCCC2, ESRP1, SLC16A1, IFI30, NOLC1, TUBA1C, LARS1, USP7, DNMT3B, SLC39A1, TALDO1, PTBP1, SHMT2, PSMA3, GALNT17, BUB1, MGST1, TMEM33, OCLN, HSPE1, TCF7L1, FXYD5, MAL2, MYO10, HSPD1, SLC39A14, MIS18BP1, L1TD1, HMMR, ACOT7

Column: elife-76781-supp2.xlsx-cluster_D4_1-Unnamed_0
Genes (508): CLIC1, RPS24, CYP1B1, CAST, FTH1, EEF1G, LY6E, ELMO1, TUBG1, DBN1, NANS, RPS21, BCL2L12, NME1, CDK1, SNRPF, GNL3, SRSF9, UCP2, CSE1L, CMTM7, TMEM132B, SLC5A6, PSMB4, CCT3, RAN, DUSP5, IRX3, TGIF1, MCM7, PCNA, ORC6, RPL27A, AURKAIP1, PTMS, BCAT1, HMGB2, EPHB3, ATL2, SERPINH1, EFNB1, PTPN14, KRT19, KCNMB4, PSMA5, NPM3, CD63, MYCN, HAND1, RPS12, ACAA2, RPS3A, H2BC12, PTPN12, RPL3, SNRPD2, RPL9, FBLN1, MALT1, MCM6, DLL1, TUBB2A, THRAP3, PAPSS1, CSNK1G2, IPO4, ZIC2, ALYREF, WNT5A, LARP7, RPLP1, CKS2, CHST11, EOMES, NGFR, RPLP2, KDR, RPL28, HS3ST3A1, FABP5, RPL12, PHB2, PCDH19, NASP, PRCP, SF3B3, GPX1, RPL13, CRABP2, CCNG1, CACHD1, MCM4, RPS3, ROR1, YBX3, IGFBP4, PREX1, CDH11, TKT, SF3B2, PLTP, RPL17, FAU, DDOST, CALR, HIC2, SNRPB, LOX, KPNB1, FBL, TAGLN2, PFDN4, PRMT1, P3H2, SDC4, PSMD1, KHSRP, HACD3, SALL1, APLNR, PSMC5, HLA-A, LEFTY2, MSX1, SNRPC, MTX1, GYPB, PSMD14, CNTNAP2, LBR, HYOU1, FOXC1, HNRNPF, ARHGDIA, RACK1, CCT7, IMPDH2, KCNG1, PPIB, TMSB15B, COL5A1, CCT4, DLGAP5, EIF3K, PRTG, ADA, WARS1, CDK4, EIF4H, CACYBP, ATP11B, NRBP1, RPL6, TMED9, PSMA2, CHD7, OLFM1, GPX4, CASP6, XRCC6, CA2, SEMA6D, CYP26A1, AURKA, YWHAH, RPL18A, PSMC6, SET, VAPA, CCT5, SSU72, ADISSP, ADAM12, TK1, LRIG3, RPL10, EIF4G1, RPS19, HSP90AB1, NACC1, LMNB2, TRIP6, MSH2, RPS5, UTP18, IDS, CADM1, TCP1, PPT1, PDIA4, HMGA1, MAD2L1, UBA52, CORO2A, RPL36A-HNRNPH2, PARK7, EPB41L2, ENC1, IER5, HSPD1, SCD, PLK2, RPL7, BAX, SLC25A13, MLEC, COLEC12, PSMB1, AP2M1, EIF3I, APRT, PCDH17, EEF2, NQO1, RPL19, ANP32B, RPS28, EIF3B, ARHGAP11A, GAL, PPIA, ENPP1, DERA, ITM2C, SNRPA, SELENOH, PIMREG, RUSC1, ORAI1, PSMA1, CMTM6, HMGB1, TACC3, CCT6A, PA2G4, PLK1, PSMA7, FASN, NPM1, HNRNPAB, PKM, FSCN1, UBE2I, COL13A1, RPL11, SNRPD1, SLC25A1, ROBO1, POLR2E, DHCR24, AATF, MZT1, RBBP4, R3HDM4, FZD2, NUSAP1, ALPK2, SNRPA1, BIN1, NUCLEOLIN, CCNA2, C18orf54, RPS14, XRCC5, RPL4, ALDOA, C1QBP, RPS27A, TBCA, TFPI, RPS23, HAS2, MIS18A, TUBB2B, RPL36, NEO1, PCDH10, MID1IP1, UBE2C, ASPM, RPS15, RAP2B, PRPF40A, SLC25A39, H2AZ1, SNRPG, BMP4, SLIRP, PSMA6, RPS10, RPS2, L1CAM, RPS7, EIF4A3, TM9SF3, RPS9, RRM2, ADSL, TRIM28, MSN, FERMT2, RPL29, ANP32A, SMC4, ARL2, RYBP, HMMR, CCNB1, RHOA, RBM3, CENPH, PTCH1, RPS15A, LIPG, FBN2, RPS8, CDC6, HSPA4, SMCO4, BMPER, STOML2, PSMD8, ALDH2, RPL18, ASS1, SNRPD3, NUDC, BCCIP, TUBA1B, HSPA8, MKI67, GJA1, LAPTM4B, CNOT2, PAGR1, SF3A3, RCC2, PFN2, RPL8, ARID3A, TUBA1C, TOP2A, TPI1, RNASEH2B, U2AF1, PLXNA2, TCOF1, FADS1, TRIP10, ITGA5, OAZ1, NUS1, SNAI2, ATXN2L, ROR2, CDIPT, PSMC3, HNRNPC, PTP4A2, CALM3, GMPS, PYCR1, CALM1, RPL35, RPL38, RPS29, SOD1, RAB31, HMGB3, NTRK3, ENO1, FAM89A, TXN, RPL26, NUCKS1, ANPEP, PPP4C, GMNN, RPL7A, RPS6, DLC1, RPL27, HNRNPM, PABPC1, LDHA, ZC3HAV1, MESP2, APOC1, AURKB, GANAB, RANBP1, MRPS34, EVA1B, NOP58, RPL32, GNPNAT1, VCP, S100A11, EEF1B2, RPL23A, ZNF578, ATP1B3, HSP90AA1, ZIC3, HSP90B1, SNRNP70, TOMM40, RPL14, NCLN, ACSS3, RPLP0, BCAR3, CCT8, SHC1, SEZ6L2, DBF4, FKBP4, SNU13, TUBB4B, GSTP1, CREB3L1, PGAM1, GADD45GIP1, NOP56, RNASEH2A, SLC16A1, REEP4, ILF3, GNAI2, TIMM50, LHX1, PSMB3, IRX5, HSPA5, DLL3, SRM, RPS18, GYPE, SAMD3, SRSF3, FEN1, MYO10, MELK, SOCS2, PSMD11, PTGES3, NOLC1, HAPLN1, PAICS, FTL, NELFE, PGP, GYPC, UBE2L3, SLC1A5, SERPINE2, NHP2, PSMD2, ACLY, POMP, CENPV, PTMA, SHMT2, HMGN2, MRPS15, MYBL2, WBP2, DCUN1D1, MACROH2A2, KIF5C, SSRP1, HMG20B, MN1, DDX1, PSMD7, NAMPT, PTBP1, G6PC3, RPL24, RRBP1, CKS1B, STIP1, PCDH8, CALB1, RPS4X, DNAJB11, SMARCA4, PERP, UBE2S, SPDL1, SEPTIN9, WWP1, NAE1, NTS, TPM3, CAVIN3, TMPO, CDC20, RPS16, JCAD, RASL10B, IGDCC3, MSH6, C6orf132, ILF2, MESP1, HSPE1, EIF5A

Column: elife-76781-supp2.xlsx-cluster_D4_2-Unnamed_0
Genes (481): FGF12, COL18A1, ANKMY2, GSTT1, SLC16A10, RPL28, FMNL2, CSNK1G2, RPS28, TUBB3, NTS, UBA1, CORO1B, PAPSS1, ALDH2, IGFBP6, EFCAB14, SERINC5, SLC27A3, GPAT4, LHFPL2, TMSB10, TMEM121B, XTBD1, CYFIP1, HDAC7, ABHD4, CALM3, PDE7A, SACK1H, FADS1, TRO, CTSL, MEX3A, DHCR24, IL17RD, BAZ2A, TBX3, DDOST, UCP2, SQSTM1, LAPTM4A, TXNDC12, PREX1, ARPC1B, TRIP6, BCR, NAXE, TM7SF2, ETS2, EEF1G, UCHL1, RPL18, GDI2, S100A16, RBM47, MSN, TSKU, MATN3, PPP2R5A, PLEC, ID1, AHNAK, JCAD, NFATC1, BCL7C, SHISA3, BTBD2, RPS14, RPS18, CALM1, RHOB, FGFR1, DMKN, CTSD, ID3, FOXA2, PGM1, WFDC2, APOE, FSCN1, ENO2, B4GALT1, MACROH2A2, KIZ, SLC25A1, GPX4, SMAGP, VWA5A, PODXL, DDAH2, FGFR4, ARHGAP28, TUBB2B, NQO1, RPL17, USB1, ANXA2, RPL23A, TMEM141, DUSP4, RPS21, TBCB, CDC42EP1, INF2, CYP26A1, AIDA, CLIC1, IPO5, PXDN, VASP, FN1, RHOA, ZMYM4, TALDO1, CRIPTO, TIMP1, FRZB, IGFBP4, DCPH1, EPB41L2, ANKRD33B, ANXA5, PTMS, OTX2, CRMP1, LIN28A, CD81, TMEM9, ERRFI1, SLC29A1, SAT1, FBLIM1, ADM, IWS1, ZFP36L2, RPLP2, UGDH, CFL1, IQGAP1, MANEA, TYRO3, RHBDF1, NRCAM, PRPF40A, ALPL, PFKL, SRSF9, YTHDC1, TMEM123, EEF1A1, RTCB, SLC25A29, APOC1, STX3, S100A11, TUBB2A, BCAP31, SLC6A8, IDH1, SHC1, SPRED1, SPINT2, TGIF1, KRT18, NELFE, FGFR3, CD63, S100A13, SMARCA4, PFN1, RUSC1, MYO6, RPL29, PCBP1, SLC2A3, ABHD11, PAMR1, NSMCE3, SPTSSA, SHISA5, CCND1, ALS2, PRODH, MXD4, PBXIP1, CAMK2N1, TBC1D9B, USP54, CAMSAP3, RPL3, ABRACL, ITM2C, AGL, VCP, CRABP2, EPHA2, PHACTR2, FGD6, TMC6, MAPK3, KRT19, METAP2, FRMD4A, GLUD1, PTPN12, SCD, PRKAB2, FLII, RASSF10, FOXA3, ESYT1, ENSA, ERG28, EPHX1, CACHD1, PRCP, ARHGAP12, NCOA4, SDC3, GNAI2, PHC2, NRXN3, NIPSNAP1, SP5, TRAF5, NHSL3, CTSV, SHTN1, GSTP1, HLA-A, TCN2, SHISA2, LASP1, ACAA2, TKT, SPAG9, ZNF614, MCMBP, LRRFIP1, CTNNAL1, HECTD3, CARHSP1, DIABLO, B4GALT4, CPSF1, PLIN3, SH3BGRL3, SOX17, MYLIP, PLEKHB1, RPLP0, ZNF737, DRAM2, CDH2, GPS1, SALL4, PTBP3, ADRA2C, TSPAN14, PSIP1, RHPN2, PTGR1, RPL13A, NEO1, MEGF6, GAL3ST1, RACK1, RALBP1, PSMD2, NOTCH3, COCH, ANXA4, PTK7, SERPINE2, GATA3, C8orf58, B4GALT5, CAPNS1, RAB25, KDELR1, ATP1A1, RHEX, KIT, RPS19, ENO1, PABIR2, ZIC3, CDC42EP4, SAMD3, ABHD17A, CAVIN3, MBNL3, SELENON, CAP1, MGST2, VANGL1, PPL, HNF1B, DIO3, IGFBP2, PPP1CA, RESF1, PPP2CB, ITLN2, VEGFA, ITGA5, HSD17B4, SLC7A5, TSPAN18, SERPINH1, NIPA1, PTPN14, AP3B1, P3H2, HDAC1, LGALS1, IFITM1, RAN, PTPRS, MKNK2, PABIR3, TMEM219, CNTNAP2, HS6ST1, DHRS7, SMS, TUBA1C, AMOT, COLEC12, FLRT3, KRT8, ABCC4, CCNG1, PLP1, HLA-E, NISCH, MICAL1, ARHGAP24, ZNF578, ROR2, EPCAM, GPX3, HLA-C, YAP1, LONRF1, PDLIM1, FARP1, CLDN6, GRINA, RAB3B, PRAG1, FAM184A, RPS9, PLTP, RBP1, QPCT, PIK3C2A, SPATA6, PRSS8, NLGN2, CD151, MFAP2, COL4A1, SLC71A2, ACTG1, PCBD1, TCEAL9, FZD5, SFRP1, CSTB, AIF1L, ADGRV1, DLC1, SELENOI, SSBP3, SCNN1A, ACTR2, SALL1, BSG, HLA-B, G6PD, ATP8A1, AMOTL1, ZNF611, RBM3, TP53I11, PGD, ARHGAP42, FAM124A, YWHAH, VAT1, FERMT2, RPS3, GPC4, VEZT, MSH6, LRIG3, KCNMB4, INPP4A, SEZ6L2, OLFML2A, ZNF525, ADGRL2, RPS2, EPSTI1, SHISAL2B, PEG10, RPS12, HMGA1, HMG20B, NT5DC1, EVA1B, ZDHHC12, SEMA3G, ASS1, DUSP5, GSN, PRDM1, TUBA1A, SHKBP1, FASN, KLF6, PKM, SLC39A14, LY6E, GJA1, KREMEN2, TPM3, BEX1, PGAM1, ECHDC1, CKB, RPL27A, FLOT2, SMOX, F11R, PERP, RND2, CNN2, ACLY, TAGLN2, TNNT1, PTPN13, FBLN1, FTL, CDKN1C, S1PR3, AGPAT4, NEK2, NECTIN2, RAB17, TXN, WDR86, RAB11A, ITPKB, SLC71A1, ZYX, MBOAT7, PLPP3, S100A10, PRXL2A, TRIM2, FADS2, GET3, MARCKS, HYCC1, DNAAF4, FLNB, CNDP2, VWF, UBA5, GRB7, PPFIBP2, CCKBR, FTH1, KIF26A, ETS1, CAPZB, TMEM35B, IFI16

Column: elife-76781-supp2.xlsx-cluster_D5-Unnamed_0
Genes (253): CMTM7, LDOC1, RPL7, EPHA4, RPS11, RPL19, PBX1, ST3GAL5, TCEAL9, NPC2, TRAPPC1, AHNAK, PBX3, UBE2E3, S100A11, ISYNA1, SPOCK3, FADS2, CSRP2, SLC16A1, PRMT2IP, ANXA2, FBN2, UBA1, TSPAN6, KEL, PDLIM7, CLCN5, PTMS, ARL4C, IRX3, RPS3, MEIS2, TMSB15A, CYB5D1, MYO6, DHCR7, MCM2, PSMB6, ANGPTL2, HNRNPR, SFRP5, RGS2, PLD3, AMIGO2, COL5A1, BEX3, KRT18, KRT19, FAM184A, KITLG, IGSF3, RPS19, SNRPE, MCM6, KCTD12, CTSV, ODC1, SLC7A2, VAT1, TCF4, GLIPR2, PRKCSH, HNRNPA1, KDR, LIFR, YWHAE, RPS20, HMGN1, LIX1, FZD4, PDGFRA, ACTG1, TUBA1A, RPL27A, SERPINH1, FDFT1, LCP1, MID1IP1, MACROH2A1, PANX2, VWA5A, HNRNPL, CFC1, SC5D, PCNA, PRKD1, KRT8, ATP1B3, NAV1, DNAH2, HNRNPM, GUCY1A1, CNN2, HOXA1, NPY, STMN1, IFITM3, APOC1, COL9A2, LGR4, HSP90B1, TUBA1B, ARRDC3, SRP14, WASF1, PABPC1, FTL, SARAF, RPL30, ERGIC3, ZNF578, PRTG, PLSCR5, NRDC, MCM5, SRI, SOX4, PKIG, SERPINB6, TMEM88, NHERF1, RESF1, SPAG16, MARCKS, CCBE1, RNASEH2B, SPSB4, NONO, MYL6, DLC1, ANXA6, HNRNPDL, PTPN13, RPL36A, CCKBR, RGS13, COLEC12, CADM1, SEPTIN9, MAB21L3, FABP5, NMU, DDAH2, PROM1, HNRNPU, H2AZ1, HNRNPC, FKBP3, LEPROTL1, BNC2, RPL6, RPS12, SERINC3, UCP2, SERPINB9, RBMX, TMTC1, IGFBP3, ARID3B, EMP2, ASH2L, JCAD, TFPI, LAMA1, MXD4, H3-3B, AHSA1, METRN, SH3BGRL3, BPNT2, P4HB, RPS10, ZNF503, APOE, MDK, HS3ST3A1, GATA6, SOCS2, IRS1, RHOBTB3, TMSB10, MACROH2A2, SEMA6D, YWHAQ, AKR1B15, REC8, XRCC6, FXYD6, MEIS1, LIN28A, FTH1, SDCBP, RUNX1T1, SORL1, TSPYL2, HLA-A, PCLAF, HSPA5, SEMA3E, CFL1, RARB, NEO1, MID1, TMEM141, ACTB, PLAT, CALM3, FLNA, HMGN2, PTGIS, LRP2, VIM, PIK3R3, DSC2, FYB2, FIGNL2, COL11A1, CDH3, PCDH17, FBLN1, FNDC5, TKT, TMTC3, UTRN, TMEM185A, MCC, BAIAP2L1, MAGED1, FAM89A, CALB2, PSMB1, HOXB2, ANXA11, RHOU, RTRAF, LEF1, NAALAD2, RPLP2, DACH1, GGH, BZW1, BMF, PRXL2A, KIF5C, ALPK2, IP6K2, TPGS2, UBB, ANP32B, HNRNPA2B1, ANK3, RACK1

Column: elife-76781-supp2.xlsx-cluster_D6-Unnamed_0
Genes (305): LGR4, RPL41, BUB1B, SRP9, STMN1, XRCC6, SPAG5, RBP1, ID3, MYH10, MMP11, SORL1, CBX5, MACROH2A1, GATA4, RPS21, CENPF, KIF23, RNASEH2A, RPL27A, CBLN2, EIF3F, UBE2E3, IL6ST, MCC, PBX3, COL6A1, KCTD12, NUSAP1, PLCE1, ORC6, PTN, RHOU, CCNB2, ID1, MAD2L1, FANCI, PBX1, H2AZ2, GATA6, UBE2C, TMPO, RPLP0, ALDH7A1, MKI67, BIRC5, MCM3, ZNF697, LIX1, IFITM3, RAD21, COLEC12, METRN, NCAPG, GUCY1A1, SMC4, EEF1G, ARID3B, SLC7A3, TOP2A, RPS3, BRI3, TNC, PCDH17, RRM1, SRI, CCNA2, FZD4, CENPH, ZCRB1, TSHZ2, DDAH2, SARAF, ZWINT, NXPH2, HMGN1, RPS18, EZH2, YWHAQ, ANP32B, SRSF2, XPO1, PCOLCE, TGFB2, CTSV, PMEL, PRC1, PTGIS, SLBP, TMEM88, LAMB1, RPL10A, SLC5A3, ANGPTL2, RPS14, ID2, RPS8, RELN, CKAP2, KEL, MCM7, CCNB1, NDC80, PHGDH, H2AX, MEIS2, SERPING1, NCAPD2, EMP2, DSC2, MEST, KIF20B, NR2F2, TMEM141, RPL13, NRIP1, RABL6, DCP1A, TMSB15A, RPS6, GINS2, KCNJ3, ARRDC3, ARL6IP1, COL11A1, SMARCA4, PTTG1, TTK, NAALAD2, AHNAK, BST2, NELFE, NID2, NME4, RPL35, IER5L, HNRNPDL, PRMT2IP, RPS4X, PRR11, DEPDC1, EIF3L, VIM, CENPU, PNRC2, RPL15, STK26, CKS1B, EIF3E, PDGFRA, RPL6, LCP1, CDCA4, ZNF503, KRT8, RPLP2, RPL4, RPL19, HMGB2, REC8, SHROOM3, BMF, SMC1A, SFPQ, NMU, MYBL2, ODC1, H1-10, RPS19, FNDC5, NAV1, CREM, SDCBP, COL6A2, SFRP5, BRD8, KIF14, FTL, RPS16, TUBA1B, ANLN, WASF1, CALM3, PFN2, CPE, HAPLN1, CENPV, NASP, DSG2, TRIM27, SEPTIN9, DLGAP5, MELK, SEC11A, RPL7A, CDCA8, HNRNPH3, POLD2, CYB5D1, GATA5, FOXP1, HOXB5, H3-3B, IRS1, RPS3A, LRRC32, ACTG1, PTPN13, ERGIC3, FLRT3, KIF11, GGH, TUBB, SMC3, EPHB2, SMARCE1, DHFR, SKA2, RPL5, LIN28B, HMGN2, CDC20, FTH1, NOP53, ARL4C, CKAP5, SLITRK4, FXYD6, PABPC1, LHX2, H4C3, HNRNPA2B1, PDE3A, NT5DC2, NUF2, SC5D, CLSPN, KRT18, HNRNPR, TTC28, CTSB, ISYNA1, LSM4, SSRP1, AURKB, RBMX, WFIKKN1, CSRP2, NPC2, PTPRF, RPS20, RPS2, CPS1, RACK1, TACC3, SOX4, NAA38, MARCKS, CLCN5, CDK1, AKR1B1, RPL3, FUS, RPL29, KIF20A, HP1BP3, CENPE, LAMA1, TMSB10, TUBB4B, CENPK, ASPM, HNRNPA1, PLK1, RRM2, CDK5RAP3, TP53I11, TPX2, TBX2, PHIP, SVEP1, TXNIP, TIMELESS, MDK, RPLP1, DERL3, MEIS1, HOXB2, CCDC34, KIF2C, FBLN1, GAP43, H2AZ1, COL1A1, RPS11, ROBO2, SPSB4, KRT19, SMAD6, EEF1B2, PCLAF, PRTG, CBFA2T2, SEMA6D, TROAP

Column: elife-76781-supp2.xlsx-cluster_D10_1-Unnamed_0
Genes (641): MMP2, JUP, TNC, RAI14, FERMT2, FBN1, PHLDA3, MAGED1, MAFF, ANKRD1, BTG3, CDKN1C, F2R, GDF6, JUNB, COL3A1, AFAP1, CD63, CCDC80, FAM107B, COL4A2, PTEN, PXDC1, CDV3, LOC728392, IFITM3, COL18A1, KLF13, IRF2BP2, RND3, DHRS9, TNS1, PDGFB, RICTOR, OSBPL9, SEC31A, COL4A1, EMP3, PELO, ANKRD50, PLS3, AEBP1, PDE3A, TJP1, AHNAK, DSEL, RHOQ, EHD2, AXL, HTRA1, FKBP10, SACS, RAP1A, PRSS35, TPM4, TMSB4X, RACK1, MSN, FSTL3, NPPB, RSU1, EFNA5, EEA1, TCEAL7, PALLD, ENAH, OST4, TAGLN2, RPS6KA3, SOX4, MYL6, LHFPL6, GPC6, CDH11, CALU, FHL3, LMCD1, ACTN4, TCAF1, MXRA8, MIMS2, CREB3L1, MAGED2, HSPB8, MYH9, MSRB3, TMBIM1, PCDH7, MAP4, FN1, RRBP1, ARHGAP23, PTN, LAMB1, UNC5B, HSPB1, PENK, RRAS, SBDS, UACA, ACTA1, FAM89B, RFTN1, GOLGA3, LIMS2, COTL1, DYNC1LI2, HDLBP, CGNL1, KRT18, SEMA3D, EVI5, ZCCHC24, ACTG2, LOXL1, CNN1, XPO4, NAV1, WSB1, MYL9, DUSP1, HEY1, CTHRC1, BST1, NQO1, CCDC3, ZYX, LEFTY2, MATN2, EIF1, LRRN4, COL1A2, IER3, COL8A1, LDLR, IKBIP, LIMA1, FILIP1, PTGFRN, PARVA, MYOF, TRIO, TUBB3, CSRNP1, MXRA7, NOG, SOX9, TGFB1, BMPR2, LITAF, CCN4, PRDX6, GUCY1A1, CHSY1, NFE2L2, BAALC, IRS2, BGN, ASAP2, CAPNS1, NGFR, SOD3, CSRP2, HNMT, TGFBI, NOTCH3, GUCY1B1, P4HB, CTNNA1, DSTN, FAT1, NOTCH2, LOXL2, ITGA5, SLN, DES, GALNT2, AFF4, PXDN, CDK2AP2, CAP2, UCHL1, ROCK2, CKAP4, ATXN1, CAVIN1, GNG5, SDC2, LUM, WWTR1, PAPPA, LAMP2, RGS4, LGI2, BEX1, HEYL, FILIP1L, YWHAZ, FAT3, AKAP13, THBS1, HEY2, ARHGAP1, FAM171A1, PRKAR1A, DDAH1, IGFBP3, SPTBN1, PPP1R18, RGS2, CCN2, TMEM43, NEK6, CORO1C, ARID5B, GASK1B, SAMD4A, TNFRSF19, TENT5A, HEG1, NCCRP1, EDN1, GATM, PTTG1IP, MTHFD1L, FBLN1, FLNC, ARPC5, TAGLN, CEP170, RBMS3, ZFP36L1, MACF1, ACTR2, DNAJC1, ELL2, PPFIBP1, PHLDB2, WDR1, ITGA1, SORBS1, LPP, EPAS1, GNAI2, MAP1LC3B, PEA15, TEAD3, EPSTI1, ATP2B4, OPTN, SHC1, TMEM263, RGL1, SPIN4, BMP1, MEST, EMILIN1, GYG1, RCSD1, FBLN2, TP53INP2, USP53, CCND2, IL33, TCF21, TMSB10, RGS5, SULF1, HACD1, TP53I11, ACTC1, CCN1, NFIB, MAP1B, TES, FYTTD1, EMILIN2, IGFBP5, MFAP4, CALB2, TRPS1, LGMN, SEPTIN7, ZMAT3, TBX18, VCL, MAP4K5, SLIT3, DGKI, SEC24D, MAP1LC3A, CAPN2, TPM1, ADGRG6, DSP, CLIC4, TFPI, S100A11, MAP3K1, CMTM3, ISLR, HDAC7, CLIC1, RCAN1, KRT8, PDLIM3, HBEGF, STK38L, SULF2, RHOBTB1, LAMC1, CREB3L2, DYNLT1, SEPTIN11, MYRF, CNN3, ITGB1, B2M, MYO1D, ZEB2, PDGFA, FZD1, PDE10A, SAT1, CST3, COL6A3, TANC1, TRIM8, TGFB2, DIPK2A, HOOK3, FZD6, ITPRIPL2, MPZL1, VASH1, FYN, SMC5, RTN4, ATP2C1, ARMCX3, PICALM, OSBPL8, HGSNAT, PMEPA1, DSC3, CFL2, ARHGEF40, MYH10, CDH2, FBLIM1, PHLDA1, PDLIM1, SYNJ2, TENM3, FAM177A1, IL6ST, MYOZ2, S100A6, RHOB, PFKP, LIMS1, KLHDC8B, NIBAN1, LAMA5, LRRC17, ARF4, RTL8C, SMARCA1, VIM, ITGAV, DICER1, CAV1, BCAR1, PIP4P2, MAP4K4, MASP1, ACSL3, ITPRID2, NAGK, JUN, JAG1, SGK1, SDC3, KCTD12, IL11RA, CMPK1, ACTG1, TACC1, FTL, EPS8, NCAM1, NRBP2, ARHGDIB, PAG1, ETS1, POSTN, SIPA1L2, CRIM1, ITGA3, HABP4, IGF1R, PEAR1, ATP13A3, S100A10, GUCY1A2, CAVIN3, FAM114A1, NRARP, CLMN, ITGA11, LASP1, PLOD2, JUND, GNAS, KDELR2, ADAM19, CADM1, SSR2, ENC1, LRP10, SEMA3A, ADAMTS5, COL6A2, NRP2, MCAM, BAMBI, RAC1, LOX, STAT6, STX3, MFAP2, DCN, TLN1, SH3BGRL3, RAB5C, TRIM58, KDELR3, SSC5D, MICAL2, UBE2J1, TPM2, LTBP4, SERPINE1, KIF5B, FSTL1, CCND1, DYNC1I2, PLXND1, MYLK, NID1, LTBP1, NIBAN2, BMF, RNASE1, IER2, RPS27L, TTC3, CDC42, HAND1, GLIPR2, MBNL2, TGFBR1, CDKN1A, NUAK1, FSCN1, KLF3, RPS17, SEC23A, COL5A2, DACT1, LRRC32, PPP2CB, CAV2, BTG2, FHL1, COL1A1, GNG2, TUBA1A, IGFBP7, SKIL, PPP1R14A, ARL4D, OLFML2A, RBMS1, ANXA4, SEPTIN6, MYL12A, COPA, C5orf24, SORBS2, CEMIP2, TUBB6, PTGDS, CBLN2, UBC, ARPC2, HAPLN1, COL4A5, GLIPR1, EZR, SERPINH1, APP, CD248, PACS1, RIPOR1, GNG12, ADI1, ARHGDIA, KCNMA1, CD151, SPATS2L, SNAI2, CSNK1A1, PLK2, COL5A1, ADGRA2, ANXA2, PTPRE, CCNL2, PCDH18, EFNB1, TGFB1I1, PLEKHG3, SCRN1, PTPRD, MLLT11, HMGA2, KCNE4, SPP1, ADAM9, MGST3, ACTB, AGRN, ACTA2, SPECC1, ID4, VCAN, CDC42EP3, EFNB2, RHOC, FLNA, FLRT2, LGALS1, NFIA, SARAF, NUAK2, UBE2H, ANXA3, TIMP1, GADD45A, ANXA1, RAB31, PTPRF, VASP, MRC2, KCTD10, CXXC5, FNDC3B, TNFRSF21, DPYSL3, SEMA5A, COL16A1, SORBS3, CSRP1, CDC42EP1, ERRFI1, CDKN2B, CD81, ILK, PRSS23, GLS, SH2D3C, CERCAM, NICOL1, CRTAP, KLF6, RAB32, SSH1, GALNT10, IGFBP2, MYO1C, EDIL3, COL21A1, COL6A1, MYL12B, ENPEP, VAMP3, PLD3, AMOTL2, CREB5, CALD1, TIMP2, ECE1, FBXL5, ACTN1, CAMK2N1, PGM3, SPARC, STMN2, PFDN1, FLT1, TNFRSF12A, WWC3, SYNPO, CTSB, ANK3, ANTXR1, CHPF, PJA2, FLNB, PLAT, IQGAP1, AKAP12, MYADM, ZNF83, SCARB2, RHEB, FRMD4B, RCN1, PDGFRB, ATF3, MARCKS, PDLIM7, ABCA1, SH3BGRL, DNAJC15, EXT1, CAP1, PIP5K1C, TSPAN5, SPON1, ANXA5, LRATD2, MECOM, ZNF706, TGM2, C1orf198, PTP4A1, LMNA, KCNA5, ACTR3

Column: elife-76781-supp2.xlsx-D10_2-Unnamed_0
Genes (452): CCDC141, ANKRD1, TNNI1, ADAM19, CGNL1, PELO, RAI14, MYL9, GUCY1A2, RBFOX2, UGP2, USP28, ASB2, RBM20, NRP2, EXTL3, OSBPL9, MATN2, COL5A2, ACTA2, LOC728392, MYO18B, FZD1, SPINT2, RGS5, HSPB1, KIF5B, DGKI, MYL6, CAV2, RASL11B, PDLIM7, ZBED11, MYOZ2, UNC5B, TGFB2, RAB31, PCDH7, MRAS, HABP4, TP53INP2, RFTN1, S100A10, THBS1, MYOF, NCCRP1, TMEM87A, SLC8A1, TLN1, ATP1B1, MITF, ATP2A2, MEF2A, EZR, TSPAN2, LIMS2, ARHGAP42, LIMCH1, ENC1, GLS, LHFPL6, MYL12A, TPM4, DSC3, ACTB, NID1, CYCS, UNC45B, ADGRG6, TMEM71, KLF6, DSTN, NEBL, TPM2, CDK6, ISL1, SEPTIN7, TECRL, GDF6, TMEM47, ANXA3, DUSP6, AKAP13, CFL2, HIPK2, PPP2R3A, FLT1, IGF1R, FLNB, SYNJ2, SPTAN1, PALM2AKAP2, LAMC1, PRKAR1A, SPARC, SNAP25, ZNF608, RYR2, TANC1, TTN, SERPINE1, SLC25A4, HCN4, GPC3, KIF1B, PLS3, ASAH1, MYOCD, RELN, COX7B, HSD17B12, RAB3IP, ACSL3, ACTA1, ALPK3, ACTC1, CRIP2, COL1A1, ATAD1, MSMO1, DKK1, ELAPOR2, DIPK2A, POPDC3, LRATD2, NPPB, CCDC50, RIPOR1, SPP1, ITGB1, SIPA1L2, ARHGAP1, EPS15, SH3GL3, SMPX, ACTN1, DUSP1, CCDC3, ITGAV, ETV1, HBEGF, FERMT1, ARF4, SPTBN1, HSPB8, PTPRD, BAMBI, RPS6KA2, FSCN1, RTL8C, FLNA, XIRP1, KIFAP3, ARID5B, PDE10A, DYNLT1, RIN2, DSP, EDNRA, MYRF, ANGPT1, TBX5, TNNC1, MYOM1, PLN, AMOTL2, ATP5PF, TGFB1I1, FAT1, SLC25A3, FABP3, CALU, GSTO1, RHOC, PPIC, LIMS1, SOX9, MICAL2, LAMB1, TRH, CNN1, LDLR, RHOQ, POPDC1, CAP2, IDH2, PRDX1, EMILIN2, MYH6, PLA2G12A, SAMD4A, COL2A1, TBX18, KCTD10, PDK1, VPS13A, MLLT11, ZNF704, CSRP3, NRP1, EPS8, IL6ST, ADAM9, TLN2, TMSB4X, CAMK2D, BZW2, LMO7, DIXDC1, CTHRC1, ATP2B1, ABLIM1, SPEG, LGMN, CREB5, TNC, MYH9, VWDE, IGFBP7, ARHGAP5, JAG1, ADPRHL1, CDH2, GADD45A, SH3BGR, LRRN4, MOXD1, RPS6KA3, HAND2, MYL4, DOK4, MYL7, C5orf24, CKB, CCN1, IVNS1ABP, C1orf198, SYNPO2L, CORO6, SH3GLB1, PRICKLE1, SLC47A1, MAP4, XPR1, KCNJ8, CMYA5, HS2ST1, TRDN, CELF2, GLRX, ASAP1, NEXN, NPTN, CALD1, MYL3, KDM6A, VTN, MSRB3, FZD7, PPP1R12A, FN1, MPC1, SQLE, ATP2C1, TNFRSF21, SLC16A12, COLGALT2, HEG1, DDAH1, PHLDB2, ATP13A3, SCD, ALDH3A2, ZFP36L1, CASZ1, COL3A1, TRABD2B, RBMS3, SLC20A2, SYNM, RBM24, FLNC, FRMD4B, DKK3, KIF13A, PDLIM3, NUAK1, ZFHX3, FLRT2, PHF20L1, LMOD1, ADAMTS1, USP53, CRYAB, RAB12, GMPR, SPON1, POPDC2, HACD1, MACF1, PLOD2, SORBS2, SDC2, GNAS, GNG5, HES1, WLS, CPEB4, FILIP1, THSD7A, LRRTM1, ACTN4, ANXA1, MGST3, VASH1, APLP2, COL18A1, TNFRSF12A, FREM2, ITGA1, ATXN1, VCL, CLSTN2, CKAP4, DNAJC6, PARVA, PCGF5, RHEB, EDN1, GUCY1A1, COL6A1, ATP2B4, DENND5B, FHL1, CXCL14, SLC25A23, TNNT2, CCDC80, TMEM263, IGFBP5, NES, SPATS2L, BEX3, FRAS1, ZNF83, TNFRSF19, IDI1, ANXA2, ACTN2, TIPARP, MAP1LC3A, MYBPC3, GABRB2, MAP2K1, SLC1A3, MEF2C, RAB8B, PALLD, NOVA1, PEA15, TMEM98, ADAMTS9, LRRC17, PFKP, PDLIM5, RCSD1, LPP, GATA4, QKI, ADI1, REEP1, B3GNT2, BEX1, MYH10, PICALM, PKP2, COL4A1, INSIG1, DLAT, ATP5MC3, VCAN, FNBP1, RGS3, UBE2H, BAALC, SH3BGRL, GNG12, LTBP1, FNDC3B, GYG1, JUND, SARAF, TMEM185A, CCN2, COL4A5, DES, PPP1R12B, ABRA, TSPAN13, CYP51A1, WDR1, TAGLN, SVIL, GBE1, MYH7, DCBLD2, TRIM55, CAVIN1, CDC42EP3, TENM3, MXRA7, PKIA, MASP1, RGS4, CST3, FBN2, SYTL5, HMGCS1, RHOBTB3, CSRP1, SAMTOR, CRIM1, CLIC4, COL4A2, FBLN2, LGI2, AKAP12, PLXNA2, MYLK3, EPB41L3, DNAJC15, LDB3, TPM1, CXCL12, CDKN1C, ATP1B2, ATP5MK, SMYD1, PRKAG2, MAP1B, MYL12B, MAP3K20, NREP, COL1A2, BMP2, AXL, SORT1, WEE1, LPIN1, GATM, CEMIP2, SLIT2
